Paper: PMC6751660
Gene lists read by software from the paper's tables and supplementary files (Rummagene). Names were converted to human gene symbols, whatever the organism studied; row order is not kept.

Column: 12864_2019_6071_MOESM1_ESM.docx-0-Unnamed_16
Caption: Benjamini and Hochberg p-adjusted SNPs resided within 500 kb of each other. In total 6**1**  Quantitative trait loci (QTL) associated with carcass weight. All QTL significantly associated with carcass weight within six breeds after adjustment for Benjamini and Hochberg multiple testing. (DOCX 37 kb)
Genes (38): ALPK1, API5, CBLN4, CCDC12, CCND2, CRACD, DNAAF11, DYSF, EPS15, KCNIP4, KLHL3, KRT19, LRATD2, MSTN, MYC, NPY1R, NUMA1, OR13A1, PAPPA, PCLO, PDE3A, PDLIM5, PLAG1, PRDM11, RIOK2, RYR3, SLC5A7, SNCA, SOCS2, SORCS1, SPP2, TLE1, TMPRSS2, TOX, UNC5A, XRCC4, ZC3H15, ZFAT
